Paper: PMC4041389
Source: Rummagene, which extracts columns of genes from supplementary tables. Genes are given as human symbols even where the study used another organism, and not in the table's order.

Column: v1.xml-Table_1-CpG_Up
Genes (29): ADCY10, C2CD2L, CATSPERT, DPP9, EML2, ESR1, FOXK1, GIMAP1, GPR75, GREB1, HTR1B, IGFBP5, IQSEC3, KCNJ10, MKRN2, NECAB2, PDPN, PLVAP, PPARG, PPP4R3B, PTPN21, RAB40AL, RORA, SDHB, SERP2, TFB2M, VXN, ZNF460, ZPBP2

Column: v1.xml-Table_1-Promoter_Down
Genes (25): ADAMTS10, AKAP13, C10orf90, CCDC93, CD6, CXCL2, DOCK2, DYNC2I1, EPN1, FNBP4, GPR39, HOXB3, ITPKB, NCOA3, NTN3, PDK4, SLC25A30, SLC38A1, SMOC2, SOBP, SRC, ST8SIA5, SYT7, TTLL1, ZAP70

Column: v1.xml-Table_1-Unnamed_6
Genes (26): APOL6, ARHGEF12, C2CD2L, CATSPERT, CD96, COL4A5, CRB1, DPP9, FOXK1, GIMAP1, HAL, HTR1B, IL12B, IL2, IQSEC3, MIA2, MKRN2, MSTN, NECAB2, PDPN, PPARG, SDHB, SLC25A4, TACR1, TEX11, TMEM217

Column: v1.xml-Table_1-Unnamed_9
Genes (28): ARHGEF11, ASB15, ATP8B4, CCDC80, CCDC93, CTU2, CXCL2, DCAF6, FNBP4, GRIA3, GRIK4, GUCA1C, HBQ1, ITPKB, LILRB1, MAGEA11, NEU2, OMD, PSCA, PTPN22, RAB3IP, RAD21L1, SAR1B, SLC6A4, SOBP, SRC, SYT7, UBE2D3
